Paper: PMC13623127
Gene lists read by software from the paper's tables and supplementary files (Rummagene). Names were converted to human gene symbols, whatever the organism studied; row order is not kept.

Column: pone.0341400.s001.xlsx-TNFSF-Unnamed_1
Genes (10): CD70, TNFSF10, TNFSF14, TNF, TNFSF13, TNFSF12, TNFSF8, TNFSF15, TNFSF18, TNFSF9

Column: pone.0341400.s001.xlsx-TNFSF-Unnamed_2; pone.0341400.s001.xlsx-Range-Unnamed_2
Genes (7): TNFSF8, TNFSF15, TNFSF12, TNFSF14, TNFSF18, TNF, CD70

Column: pone.0341400.s001.xlsx-S100-Unnamed_1; pone.0341400.s002.docx-2-S100_protein
Genes (11): S100A5, S100A12, S100A6, S100A4, S100A2, S100A11, S100A13, S100A1, S100P, S100B, S100A16

Column: pone.0341400.s001.xlsx-Range-Unnamed_1
Genes (21): S100P, TNFSF10, S100B, S100A2, S100A6, TNFSF13, S100A4, S100A11, S100A16, S100A5, S100A12, TNFSF8, TNFSF12, TNFSF18, S100A13, TNFSF15, TNFSF14, S100A1, TNFSF9, TNF, CD70

Column: pone.0341400.s002.docx-1-Protein
Genes (19): S100A13, S100A4, TNFSF14, TNFSF10, S100A11, S100A6, S100A1, S100B, TNFSF15, S100A5, CD70, TNFSF8, S100P, TNF, S100A12, S100A16, S100A2, TNFSF18, TNFSF12

Column: pone.0341400.s002.docx-2-TNFSF_member
Genes (8): TNFSF10, CD70, TNFSF8, TNFSF15, TNFSF18, TNFSF12, TNFSF14, TNF
